Paper: PMC5390834
Source: Rummagene, which extracts columns of genes from supplementary tables. Genes are given as human symbols even where the study used another organism, and not in the table's order.

Column: BRB3-7-e00651-s002.xlsx-Supplemental_Table_S10-GENE2
Caption: respectively. Sixty‐four variants with functional significance (nonsynonymous/stop–gain variants or frameshift indels) were identified (Table **S1**)  Click here for additional data file
Genes (9): CYP3A4, DECR1, CYP2D6, CYP3A5, NPR1, CYP2C9, CYP2B6, GJA5, CYP3A7

Column: BRB3-7-e00651-s002.xlsx-Supplemental_Table_S11-GENE2
Caption: respectively. Sixty‐four variants with functional significance (nonsynonymous/stop–gain variants or frameshift indels) were identified (Table **S1**)  Click here for additional data file
Genes (10): CYP1A2, RPL6, CYP2B6, CYP2A6, SOS1, DMGDH, CYP2D6, CYP3A4, CYP2C9, IGFALS
